Paper: PMC12041523
Source: Rummagene, which extracts columns of genes from supplementary tables. Genes are given as human symbols even where the study used another organism, and not in the table's order.

Column: 41423_2025_1262_MOESM2_ESM.xlsx-Table_3-GENE_NAME
Genes (446): AADAT ABCA1 ABCA2 ABCD1 ABCG1 ABCG2 ACAA1 ACAA2 ACACA ACACB ACADL ACADM ACADS ACADSB ACADVL ACAT1 ACAT2 ACLY ACO2 ACOT2 ACOT7 ACOT8 ACOX1 ACOX2 ACOX3 ACSBG1 ACSBG2 ACSF3 ACSL1 ACSL3 ACSL4 ACSL5 ACSL6 ACSM3 ACSS1 ACSS2 ACTG1 ACY1 ADAM17 ADH1A ADH1B ADH1C ADH4 ADH5 ADH6 ADH7 ADIPOQ ADIPOR2 ADSL AKR1C4 ALAD ALCAM ALDH1A1 ALDH1B1 ALDH2 ALDH3A1 ALDH3A2 ALDH7A1 ALDH9A1 ALDOA ALDOC AMD1 ANGPTL4 ANTXR2 ANXA13 ANXA5 AOC3 APEX1 APOA1 APOA2 APOA4 APOA5 APOB APOBR APOC1 APOC3 APOE AQP7 ASIC1 ASIC2 ATF3 ATF5 ATP2A2 ATXN2 AUH AVPR1A AZI2 BCKDHB BCL2 BHLHE40 BLVRA BLVRB BMPR1B BPHL C1QC CA2 CA4 CA6 CBR1 CBR3 CBR4 CBS CCND1 CCNI CD1D CD36 CD83 CD9 CDC42EP4 CDC73 CDKN1A CEL CETP CHKA CHMP2B CIC CIDEA CLU CPEB2 CPOX CPT1A CPT1B CPT1C CPT2 CRAT CRYZ CTCF CTNNB1 CXCL16 CYB5R4 CYP1A1 CYP27A1 CYP4A11 CYP4A22 CYP51A1 CYP7A1 CYP8B1 D2HGDH DBI DCUN1D3 DECR1 DECR2 DHCR24 DHCR7 DLD DLST DNAJB12 DRD1 EBP ECH1 ECHS1 ECI1 ECI2 EGFR EHHADH EIF1 ELAVL3 ELOVL1 ELOVL2 ELOVL3 ELOVL4 ELOVL5 ELOVL6 ELOVL7 ENO2 ENO3 EPHX1 ERP29 ERRFI1 ETFDH ETHE1 ETV4 FABP1 FABP2 FABP3 FABP4 FABP5 FABP6 FABP7 FADS1 FADS2 FAM193A FASN FBXO6 FDFT1 FDPS FGF21 FH FKBP2 FMO1 FOXD3 G0S2 G6PD GABARAPL1 GAD2 GAPDHS GCDH GGPS1 GJD2 GK GK2 GLDC GLI1 GLUL GNAI1 GPD1 GPD2 GPX8 GREM1 GRHPR GSTA2 GSTM2 GSTZ1 GUSB H2AZ1 HACD1 HADH HADHA HADHB HAO2 HAS2 HCCS HIBCH HK2 HMGCL HMGCR HMGCS1 HMGCS2 HMOX1 HPCAL4 HPGD HSD17B10 HSD17B11 HSD17B12 HSD17B4 HSD17B7 HSD17B8 HSDL2 HSP90AA1 HSPH1 HTD2 IDH1 IDH3B IDH3G IDI1 IKZF2 IL4I1 ILK INMT INSIG1 IRS2 JADE2 JAG1 JARID2 KDM2A KIAA1217 KMT5A LDHA LDLR LGALS1 LGALS3 LGMN LIPE LPCAT3 LPIN2 LPL LRP1 LRP3 LSS LTC4S LYRM1 MAFB MAL2 MAOA MAP2K7 MAPKAPK3 MBTPS1 MBTPS2 MCAT MCEE MDH1 MDH2 ME1 MECR METAP1 MGLL MID1IP1 MIF MITF MIX23 MLYCD MMP1 MMP12 MMP9 MNT MSI1 MSMO1 MTTP MVD MVK MYC MYLIP NBN NCAPH2 NCOR2 NFIL3 NFKBIA NIBAN1 NKAIN3 NKX2-1 NPC1 NPC1L1 NR0B2 NR1D1 NR1H3 NR2E1 NR5A1 NRG1 NSDHL NTHL1 NUAK1 ODC1 OLR1 OSTC OXSM PANK1 PCBD1 PCK1 PCK2 PCSK1N PCSK9 PCYT2 PDHA1 PDHB PDK3 PDPK1 PHOX2A PIK3R3 PLAUR PLIN1 PLIN2 PLSCR1 PLTP PMVK PNPLA3 PNRC1 POLA1 PON1 POU2F1 PPARA PPARD PPARG PPP4R3A PRDX6 PRKCG PRMT3 PSME1 PTEN PTGS2 PTMS PTPRG PTS RAP1GDS1 RARA RARB RARG RASL11B RB1CC1 RDH11 RDH16 REEP6 RETN RETSAT RNF145 RNF213 RXRA RXRB RXRG S100A10 S100A11 SAT1 SC5D SCARB1 SCD SCD5 SCP2 SDCCAG8 SDHA SDHC SDHD SEMA3B SERINC1 SERPINE1 SGK1 SLC22A5 SLC27A1 SLC27A2 SLC27A4 SLC27A5 SLC27A6 SLC2A4 SLC38A6 SMS SND1 SORBS1 SPATA32 SPOP SPRY2 SPTBN4 SQLE SQSTM1 SREBF1 SREBF2 STAG2 STARD4 STX5 SUCLA2 SUCLG1 SUCLG2 SULF1 TAOK2 TBC1D1 TBC1D10B TDO2 TM7SF2 TMEM135 TMEM97 TMPO TNFRSF11B TNFRSF12A TP53 TP53INP1 TP53INP2 TRIB3 TSHR TUBA1B UBC UBE2L6 UCP1 UGDH UROD UROS VLDLR VNN1 YWHAH ZNF513

Column: 41423_2025_1262_MOESM2_ESM.xlsx-Table_4-GENE
Genes (119): ABCA1 ABCA2 ABCG1 ABCG2 ACACA ACADS ACAT2 ACSL1 ACSL6 ACY1 ADAM17 ALAD ALDH3A2 AMD1 ATF3 ATP2A2 ATXN2 AZI2 BCKDHB BHLHE40 BLVRA BPHL CBR1 CCNI CD36 CDC73 CDKN1A CPEB2 CPT2 CTCF CTNNB1 CXCL16 DCUN1D3 DECR2 DHCR24 DLD DLST DNAJB12 ECH1 ECHS1 ECI1 ECI2 EHHADH EIF1 ELOVL4 ELOVL5 EPHX1 ERRFI1 FDFT1 G0S2 GABARAPL1 GLUL GPD2 GUSB H2AZ1 HIBCH HMGCS1 HPCAL4 HSD17B7 HSP90AA1 HSPH1 IDH3B IDI1 ILK INSIG1 JARID2 LGALS1 LPIN2 LSS MCEE MLYCD MSMO1 MYLIP NFIL3 NFKBIA NPC1 NR1D1 NTHL1 ODC1 OLR1 OSTC PCYT2 PLAUR PLIN1 PLSCR1 PNRC1 POU2F1 PPP4R3A PRDX6 PRMT3 PSME1 PTEN PTGS2 PTMS PTS RARA RARG RDH11 RDH16 RETSAT RNF145 S100A10 SC5D SDHA SERINC1 SERPINE1 SLC27A1 SLC27A2 SND1 STX5 TAOK2 TBC1D1 TP53INP1 UBC UBE2L6 UROD VLDLR YWHAH ZNF513

Column: 41423_2025_1262_MOESM2_ESM.xlsx-Table_5-GENE
Genes (73): ABCA1 ABCA2 ABCG1 ACSL1 ACSL3 ACSL6 ACSS2 ALCAM ALDH1A1 ANTXR2 APEX1 AUH BLVRB CBR3 CCND1 CD36 CD83 CIC CLU CPT1B CRAT CYP1A1 CYP27A1 ECH1 ERRFI1 ETHE1 FABP5 FBXO6 G0S2 HK2 HMOX1 HPGD HSP90AA1 HSPH1 ILK JARID2 LDLR LGALS1 LGMN LIPE LPCAT3 LPIN2 LPL LRP1 MGLL MITF MIX23 MMP1 MMP12 MMP9 MVD MYC MYLIP NBN NFIL3 ODC1 OSTC PLSCR1 PRMT3 PTGS2 RARG RDH11 RNF213 S100A11 SCD SERPINE1 SLC27A1 SPRY2 SREBF1 SREBF2 STARD4 TNFRSF12A TP53INP1
